Gene lists read by software from the paper's tables and supplementary files (Rummagene). Names were converted to human gene symbols, whatever the organism studied; row order is not kept.

Genes (15): ADM2, BIRC5, CD4, DCK, DLL4, FABP4, GHR, HSP90AB1, LCN2, LPA, LYZ, MICB, PLXNA1, RBP7, ROBO1
Column: DataSheet1.docx-0-IRG_1
Caption: Click here for additional data file

Genes (10): BIRC5, CCL20, GHR, LPA, PDGFB, PRKCA, SEMA3G, SPP1, SRC, TNFRSF4
Column: DataSheet1.docx-0-IRG_2
Caption: Click here for additional data file

Paper: PMC8517445
